Source: Rummagene, which extracts columns of genes from supplementary tables. Genes are given as human symbols even where the study used another organism, and not in the table's order.

Genes (14): BST2 CD48 BSG ITGB7 SLC3A2 VTN HLA-DQB2 HLA-DPB1 PPIB TSPAN3 HLA-DRB5 PTPRC MPZL1 LAMP3
Column: pr3c00800_si_002.xlsx-Table_S8-Supplementary_Table_S8_Summary_of_PSM_level_data_listed_for_15_proteins_gene_name_for_Figure_4B

Paper: PMC11301670
